Paper: PMC11286465
Source: Rummagene, which extracts columns of genes from supplementary tables. Genes are given as human symbols even where the study used another organism, and not in the table's order.

Column: DataSheet1.PDF-7-Unnamed_0
Genes (6): ABCB10, ATF3, CAT, CHCHD2, CREB3, EIF2AK3

Column: DataSheet1.PDF-7-Unnamed_1
Genes (6): AFG3L2, ATF4, CEBPA, CLK1, CREBZF, EIF2AK4

Column: DataSheet1.PDF-7-Unnamed_2
Genes (6): ASNS, BATF2, CEBPE, COQ7, EIF2AK1, ENDOG

Column: DataSheet1.PDF-7-Unnamed_3
Genes (6): ASS1, BATF3, CEBPG, COX8A, EIF2AK2, ESR1

Column: DataSheet1.PDF-8-FAHD1
Genes (10): GDF15, HSPA9, IMMP1L, LRPPRC, MARS2, NFE2L3, PDF, PPIF, SLC1A4, TFAM

Column: DataSheet1.PDF-8-FGF21
Genes (9): HDAC1, HSPD1, IMMP2L, MAF, NRF1, PHB1, PRKN, SLC1A5, TP53

Column: DataSheet1.PDF-8-FIS1
Genes (10): HDAC2, HSPE1, JUN, MAF1, MYC, OMA1, PINK1, PRORP, SLC6A6, TRAP1

Column: DataSheet1.PDF-8-FOS
Genes (10): HSF1, HTRA2, JUNB, MAFB, NFE2, OPA1, PITRM1, SIRT1, SOD2, TXN2

Column: DataSheet1.PDF-8-FOSL1
Genes (10): HSP90AA1, HTT, MAP3K4, NFE2L1, PARP2, PMPCA, PRORP, SIRT3, SPG7, UBL5

Column: DataSheet1.PDF-8-FOXO3
Genes (10): HSPA14, IL20RB, LONP1, MAPK14, NFE2L2, PCK2, PMPCB, SIRT7, TARDBP, VEGFA
